Paper: PMC9136297
Source: Rummagene, which extracts columns of genes from supplementary tables. Genes are given as human symbols even where the study used another organism, and not in the table's order.

Column: DataSheet1.xlsx-SuppTable3-Supplementary_Table_3_SGA-related_DTU_genes; DataSheet1.xlsx-SuppTable3-Unnamed_1
Caption: Click here for additional data file
Genes (82): VEZT, YIPF5, ARIH2, CLK1, SYPL1, UBE2K, UBE2A, PGM3, CLIC4, INHA, ZNF7, GBA1, TUBA1B, UBE2D3, OSBPL10, AK6, MED12L, SLC38A2, RPS18, HNRNPAB, HSPB8, FUBP1, SPIRE2, OSCP1, NAA20, SPCS2, RAB1B, PDAP1, M6PR, TLE1, INHBA, PSG3, ORMDL1, RDX, ITGAV, PIGO, WFS1, ACAA1, PDXK, PMPCA, FHIP2A, SMAD4, KANK1, CNOT2, EBI3, SDCBP, PIK3AP1, SF3A3, PTMA, RBMS1, KIDINS220, CDKL1, PSG9, PSG1, POGLUT3, NUP160, IAH1, RIC1, MXI1, ARPC5, VPS4A, PILRB, RNF25, TBL1XR1, FBXW2, SRSF7, SEMA4C, APEX1, CHCHD3, GRAMD1B, UBXN7, MORF4L1, NFKBIA, CAB39, FNDC3B, TJP1, CSNK1E, GCLC, NEK7, ILKAP, RBFOX2, LAMTOR4

Column: DataSheet1.xlsx-SuppTable4-Supplementary_Table_4_Arsenic-related_DTU_genes_exposure_dichotomized_at_the_median; DataSheet1.xlsx-SuppTable4-Unnamed_1
Caption: Click here for additional data file
Genes (16): ORMDL1, VAV3, DOCK9, IDH3G, KMT2C, CD151, SNX6, LTBP1, TMBIM6, TSPAN3, CLIC5, ACSL3, CALCOCO1, TCAF1, MRPL11, USP15

Column: DataSheet1.xlsx-SuppTable5-Supplementary_Table_5_Cadmium-related_DTU_genes_exposure_dichotomized_at_the_median; DataSheet1.xlsx-SuppTable5-Unnamed_1
Caption: Click here for additional data file
Genes (160): VPS8, EMP2, TCEAL4, HDAC5, CGA, PPP1CC, UROD, TUBA1C, EIF4G2, TMEM205, PSMD1, DPP4, SLC25A3, PLSCR1, PGK1, ZYX, ATP5F1B, EIF4G1, AAK1, SPCS2, FBXO9, ACTG1, TNFAIP3, DAB2, BSG, TIMM17B, F11R, MANF, ACLY, PSMA6, SECISBP2L, DAZAP2, YWHAE, ATXN2L, PGAP6, TAF1B, PSG1, RAB11FIP5, RPS24, STIP1, RETREG3, RAB5B, ARCN1, TMEM167B, ZNF561, ALDOA, VPS35, RPL12, SLC39A7, ELL, VPS52, HTATIP2, ATP5ME, PRKCE, PUF60, PFDN2, CSNK1E, CBLB, PTRHD1, PECAM1, LGMN, RBMS1, STAT6, ADM, LY6E, SMAD4, QARS1, MUC15, PDCD4, LAMTOR4, YIPF2, DSTN, TUBA1B, SYNGR2, RPS3, TLE3, MICALL1, PSMA1, RPS15A, EEF1A1, CAMSAP2, CADM1, BCAP31, RXRA, PABPN1, SEC62, PSG3, TXNDC12, MFSD2A, WDR12, MAN1A2, UBA52, SMS, PARK7, RPLP0, ARID5B, LUC7L, HNRNPM, PICALM, RASSF8, MAGED1, FCHSD2, SDC1, FOXO4, PIGO, POLR1D, CD55, CNOT11, MORF4L2, RABAC1, DDX5, RPL29, PTMA, REXO2, GBA1, TMEM109, GRN, REEP5, PLXNB2, RPL27, UBE2A, TUBG1, ST3GAL4, RPL4, KAZN, TNPO1, ZNF706, SCAMP2, SHC1, HNRNPK, EFEMP1, RHOA, SLC38A2, MCFD2, SREK1, ATPAF1, DOCK6, PLEKHM2, CTNNA1, RNASE1, MLF2, FNDC3A, SMARCE1, PLCL2, STX5, PSG6, MORF4L1, ASAH1, SETD2, BAZ2A, AMOTL1, TBC1D15, CTDSPL2, SLC22A5, ANGPTL4, DARS1, TMEM184B, HNRNPC, YIPF5, CTSL

Column: DataSheet1.xlsx-SuppTable6-Supplementary_Table_6_Arsenic-related_DTU_genes_3rd_exposure_tertile_vs_1st_exposure_tertile; DataSheet1.xlsx-SuppTable6-Unnamed_1
Caption: Click here for additional data file
Genes (13): COPS5, MARCHF5, TCAF1, GDA, ACSL3, SSBP1, GLG1, NSMAF, CD151, CALCOCO1, CLIC1, GATAD2B, SSR2

Column: DataSheet1.xlsx-SuppTable7-Supplementary_Table_7_Cadmium-related_DTU_genes_3rd_exposure_tertile_vs_1st_exposure_tertile; DataSheet1.xlsx-SuppTable7-Unnamed_1
Caption: Click here for additional data file
Genes (155): CNOT11, FBXO9, PPIH, QKI, DSTN, PPP6R3, LUC7L, THUMPD1, RPS18, TNPO2, MRPL22, NDUFS7, QSOX1, RPL4, CSNK1E, AZIN1, HNRNPA3, EMP2, HDAC1, CD14, SHC1, FOXO4, SMPD1, RPS15A, VPS35, PUF60, PPA1, ATPAF1, CAV1, PICALM, MBD3, DPP4, PSG1, GOSR2, EEF1A1, CADM1, HNRNPK, PTMA, RHOBTB1, MAN1A2, RBM12, AMOTL1, FNDC3A, DCTN6, MAN1B1, ZNF706, SMAD4, NCOA4, ACTG1, MORF4L2, GLB1, LAMTOR4, SPCS2, PSMB6, MAGED1, PABPN1, BAZ2A, YIPF2, ANGPTL4, AMOT, SLC38A2, PECAM1, PLXNB2, TSG101, SART1, MAPK1IP1L, ITPK1, DNAJB6, AAK1, SUMF2, REXO2, HDAC5, GRN, PDZD2, DNAJC21, PRKCE, SREK1, SCAF11, COL6A2, RAD23A, SYNGR2, WDR20, PIGO, IFT52, SEC62, SLC39A7, NT5E, SDC1, STK24, PIH1D1, NPTN, RPS16, SMS, GPC3, REEP5, PDCD4, PARK7, CCDC9, GOLGA5, PLSCR1, PLEKHM2, PSG6, F11R, SCARB1, CGA, HNRNPC, UBE2A, NUFIP2, SERPINE2, HSP90B1, SMARCE1, MFSD2A, PSG3, DAB2, RPL29, SLC25A3, EIF4G1, YIPF5, C11orf52, TMEM167B, ATP5F1B, SSR1, TUBA1B, STIP1, EIF4G2, GGA2, ARCN1, BGN, LEPROTL1, RAB11FIP5, COL4A2, LGMN, RXRA, ELL, TMEM205, TBC1D15, RBMS1, GBA1, BNIP3, MFSD1, CTSL, MMP15, PGK1, RSRP1, VPS8, STAT6, PSMA3, HCLS1, CD99, FCHSD2, RHOA, FNDC3B, GAB1, PSMA1, DDX5
